Paper: PMC11667419
Gene lists read by software from the paper's tables and supplementary files (Rummagene). Names were converted to human gene symbols, whatever the organism studied; row order is not kept.

Column: mco-22-02-02809.nxml-Table_II-Items
Genes (34): CCL1, CCL11, CCL13, CCL15, CCL17, CCL19, CCL2, CCL20, CCL21, CCL22, CCL23, CCL24, CCL25, CCL26, CCL27, CCL3, CCL7, CCL8, CX3CL1, CXCL1, CXCL10, CXCL11, CXCL12, CXCL13, CXCL16, CXCL2, CXCL5, CXCL6, CXCL9, IL10, IL2, IL4, IL6, MIF

Column: Supplementary_Data.pdf-0-Unnamed_0
Genes (15): CCL1, CCL11, CCL13, CCL15, CCL17, CCL19, CCL2, CCL20, CCL21, CCL22, CCL23, CCL24, CCL3, CCL7, CCL8

Column: Supplementary_Data.pdf-1-CCL25
Genes (18): CCL26, CCL27, CX3CL1, CXCL1, CXCL10, CXCL11, CXCL12, CXCL13, CXCL16, CXCL2, CXCL5, CXCL6, CXCL9, IL10, IL2, IL4, IL6, MIF
